Paper: PMC12670806
Gene lists read by software from the paper's tables and supplementary files (Rummagene). Names were converted to human gene symbols, whatever the organism studied; row order is not kept.

Column: 40478_2025_2136_MOESM1_ESM.docx-2-Target_antigen
Genes (11): CD27, NCAM1, IL7R, CD19, CD69, FAS, SELL, CD14, CD4, CX3CR1, CD8A

Column: 40478_2025_2136_MOESM1_ESM.docx-3-Target_antigen
Genes (16): CD200R1, CD274, PTPRC, FAS, CD86, SELL, CD80, CD4, CD8A, CD69, CD68, CD44, CX3CR1, CD27, CD19, CD200
